Paper: PMC5003778
Source: Rummagene, which extracts columns of genes from supplementary tables. Genes are given as human symbols even where the study used another organism, and not in the table's order.

Column: NIHMS810460-supplement-Table_1.xlsx-DE_genes_TPM_10_2_fold-Gene_symbol
Caption: the downregulation of adhesion molecules ICAM1, ICAM3, ITGB2 and ITGB7 (Supplementary Fig. S3b and **Supplementary Table S1**)
Genes (915): A2M, ABCA2, ABCD1, ABHD12, ABI3, ABRAXAS1, ACE, ACOX3, ACP5, ACSL1, ACTL8, ACVRL1, ADA2, ADAM28, ADAM9, ADAMDEC1, ADAP2, ADAT2, ADGRA3, ADGRL1, ADORA3, AEBP1, AGT, AHNAK, AHR, AHRR, AKAP19, AKR1C1, ALDH2, ALDH3B1, ALDH7A1, ALOX12, ALOX5, ALOX5AP, ALPK3, ANGPT1, ANKH, ANXA1, ANXA2, ANXA4, ANXA5, AOAH, AP1B1, AP2A2, APBA2, APBB3, APIP, APOBEC3B, APOC1, APOC2, APOE, ARHGAP11B, ARHGAP18, ARHGAP22, ARHGAP26, ARHGAP27, ARHGAP31, ARHGEF10L, ARHGEF40, ARID5A, ARMH1, ARRDC4, ASGR2, ASS1, ATP1B1, ATP2B1, ATP6V0A1, ATP6V0C, ATP6V0D1, ATP8A1, AXL, B3GALNT1, B3GALT4, B3GNT7, B4GALT6, BACE2, BAHCC1, BAIAP2, BAMBI, BCAT1, BCL2, BCL2A1, BCL3, BCL7A, BEX3, BHLHE40, BLVRA, BLVRB, BMAL1, BMF, BMP2, BRI3, BTG2, C1QA, C1QB, C1QC, C1QTNF4, C2, C3, C3AR1, C5AR1, C5AR2, CA8, CACNA2D4, CALHM2, CALHM6, CAP1, CAPG, CARD16, CARD9, CASD1, CASP1, CASP4, CCDC138, CCDC170, CCDC28B, CCDC34, CCL13, CCL2, CCL24, CCL3, CCL3L1, CCL4, CCL4L1, CCL4L2, CCL5, CCR1, CCR2, CCR5, CCR6, CCRL2, CD101, CD14, CD163, CD163L1, CD1C, CD1D, CD276, CD300LF, CD34, CD36, CD40, CD52, CD53, CD68, CD69, CD7, CD74, CD79B, CD86, CD9, CDH26, CDK6, CDKN1A, CDKN2A, CDKN2C, CEACAM21, CEACAM4, CEMIP2, CENPK, CES1, CFAP68, CHCHD2, CHI3L1, CHML, CIBAR1, CIMAP1B, CLEC10A, CLEC4A, CLEC7A, CMBL, CMKLR1, CMTM5, CNN3, CNR2, CNRIP1, COL2A1, COL6A1, COL6A2, COLEC12, CORO1B, CPQ, CPXM1, CREBL2, CREM, CRIP1, CRISPLD1, CRYL1, CSF1R, CSF2RA, CST3, CTDSPL, CTNND1, CTSB, CTSC, CTSD, CTSG, CTSH, CTSL, CTSS, CTSW, CTSZ, CXCL1, CXCL16, CXCL8, CYBB, CYBC1, CYFIP1, CYP1B1, CYP27A1, CYP2S1, CYP4V2, CYTH4, CYTIP, CYTL1, DAB2, DAPP1, DBNDD2, DCANP1, DDX3Y, DEDD2, DEFA4, DENND2D, DEPTOR, DGAT2, DIPK1B, DLK1, DNASE2, DNLZ, DNMT3B, DOCK10, DOCK4, DOK2, DOK4, DPPA4, DPYD, DPYSL2, DRC8, DSCC1, DSE, DTX2, DUSP3, DYSF, E2F5, EBPL, EGFL7, EGR2, EHBP1L1, EHD1, EIF1AY, EIF4EBP3, EMID1, EMILIN2, EMP1, EMP3, ENG, ENPP2, EPAS1, EPB41L3, EPCAM, EPDR1, ESAM, ETFRF1, ETV5, EXOC3L2, F2R, FABP4, FADS3, FAM171A1, FAM20A, FAM20C, FAM216A, FAN1, FBLIM1, FBLN1, FBXO17, FCER1G, FCGR1A, FCGR2A, FCGR2B, FCGR2C, FCGR3A, FCGRT, FCN1, FECH, FGD2, FGL1, FGL2, FIG4, FKBP10, FKBP15, FLNA, FLOT1, FLOT2, FLVCR2, FMNL3, FOLR2, FOSL2, FPR1, FPR2, FPR3, FSTL1, FTH1, FTL, FUCA1, FZD2, G6PD, GAA, GABARAPL1, GABBR1, GAD1, GAL, GALNT14, GAS6, GAS7, GCSH, GFI1B, GIMAP1, GIMAP1-GIMAP5, GIMAP2, GIMAP6, GIMAP8, GJA4, GK, GLIPR1, GLIPR2, GLMN, GLMP, GLS, GLUL, GMPR, GNAI1, GNG11, GNGT2, GNPDA1, GOLGA6L10, GOLGA8A, GOLGA8B, GP1BA, GP1BB, GP9, GPBAR1, GPHRB, GPNMB, GPR108, GPR132, GPR137B, GPR162, GPR183, GPR34, GPR35, GPR65, GPR84, GPSM3, GPT2, GPX3, GRINA, GRN, GSDME, GSN, GSTM4, H6PD, HACD1, HAVCR2, HBEGF, HCK, HCLS1, HEXB, HK3, HLA-A, HLA-B, HLA-C, HLA-DMA, HLA-DMB, HLA-DPA1, HLA-DQB1, HLA-DRA, HLA-DRB1, HLA-DRB5, HLA-E, HLA-G, HLX, HMGA2, HMGN5, HMOX1, HNMT, HOMER2, HP, HPGDS, HS3ST1, HSD3B7, HSPA4L, HSPA6, HTRA3, ICAM1, ICAM2, ICAM3, ICOSLG, ID3, IER3, IER5L, IFI16, IFI27L2, IFI30, IFI35, IFITM1, IFNGR1, IGF2R, IGFLR1, IGSF6, IL10RA, IL10RB, IL13RA1, IL17RA, IL18BP, IL1B, IL1RN, IL3RA, IL4I1, IL4R, IL7R, INKA1, IQGAP1, IQSEC1, IRF2BPL, IRF5, ISYNA1, ITGA6, ITGAX, ITGB2, ITGB5, ITGB7, ITM2A, JAM3, JAML, JOSD2, JUN, KANK1, KCNK13, KCNK17, KCNK6, KCTD17, KDM5D, KIAA0930, KIFC3, KIT, KLHL23, KYNU, LACC1, LAPTM5, LASP1, LGALS1, LGALS3, LGMN, LILRA5, LILRA6, LILRB2, LILRB3, LILRB5, LIPA, LMNA, LPAR6, LRP1, LRP10, LRRC25, LRRC8B, LRRK2, LSP1, LTA4H, LTB4R2, LTBR, LY86, LY96, MAF, MAFB, MAFF, MAL, MAMDC4, MAP1S, MAP3K14, MAP3K6, MAPK13, MARCHF1, MAST3, MATN2, MBOAT7, MCEMP1, MCOLN1, MCTP2, MCUB, MDFI, MDK, MEFV, MEIS1, MEIS3, MERTK, MEST, METRNL, MEX3B, MFGE8, MGAT1, MILR1, MKNK1, MLLT11, MMD, MMP12, MMP14, MMP17, MMP19, MMP25, MMP9, MMRN1, MOB1B, MOB3A, MOB3C, MPEG1, MPL, MPP1, MRC1, MS4A6A, MS4A7, MT1E, MTSS1, MTSS2, MVP, MXD1, MYCN, MYO18A, MYO1C, MYO1F, MYO1G, MYOF, NAAA, NAB2, NAIP, NAPRT, NBPF15, NBPF9, NCEH1, NCF1, NCF2, NDRG2, NEU1, NFAM1, NFKB2, NFKBIA, NFKBIE, NHSL3, NIBAN2, NINJ1, NKG7, NLRC3, NLRC4, NLRC5, NLRP2, NME1-NME2, NMRK1, NOMO3, NOTCH1, NPBWR1, NPC1, NPC2, NPL, NPR3, NQO1, NRG1, NRGN, NRP1, NT5C3A, NT5M, NUDT14, NYNRIN, OLFM4, OLFML2B, OLFML3, OLR1, ORM1, OSBPL11, OSCAR, OSGIN1, OTULINL, P2RX4, P3H4, PABPC1L, PADI2, PALD1, PALM, PAPSS2, PAQR3, PAWR, PDE1B, PDE4A, PDGFC, PDK4, PDLIM4, PDXK, PEAK3, PECAM1, PGA4, PGAM2, PGGHG, PHC1, PHETA1, PHKA1, PHLDA1, PI4K2A, PIK3R5, PILRA, PIP5K1C, PITPNA, PITPNC1, PITPNM1, PLA2G15, PLA2G7, PLAU, PLAUR, PLBD1, PLBD2, PLD2, PLD3, PLEC, PLEKHG5, PLEKHO2, PLIN2, PLOD2, PLPPR2, PLS3, PLSCR1, PLXDC2, PLXNC1, PM20D2, PMP22, PMS1, PNPLA6, PODXL2, POLD4, POLR2J3, POU2F2, PPARD, PPARG, PPBP, PPDPF, PPFIBP1, PPFIBP2, PPM1M, PPT2, PRAG1, PREX1, PRKACB, PRKAR2B, PRKCA, PRKCQ, PROCR, PRTFDC1, PSAP, PSAT1, PTAFR, PTBP2, PTGFRN, PTGIR, PTK7, PTPRC, PTPRE, PTPRJ, PTPRO, PUS7, PVRIG, PXN, QNG1, QSOX1, RAB15, RAB20, RAB27B, RAB38, RAB3IL1, RAB42, RAB43, RAP2B, RARA, RASA4, RASAL1, RASGRP3, RASSF4, RAVER2, RBM47, RCN3, RELB, RENBP, RETN, RFXAP, RGL1, RGS2, RHAG, RHBDD2, RHOBTB2, RIN2, RIPK3, RIT1, RNASE1, RNASE6, RNASEL, RNF135, RNF144A, RNF149, RNF19B, RNH1, RPP40, RPS4Y1, RRAS, RRAS2, RTKN, RTL5, RTN1, RUMY1, RXRA, S100A10, S100A11, S100A6, S1PR4, SACS, SAMHD1, SASH1, SASH3, SAT1, SBNO2, SCARB2, SCARF1, SCIMP, SCO2, SDC2, SDC4, SDSL, SEC31B, SECTM1, SELP, SEMA4B, SEMA4C, SEMA6B, SEPTIN9, SERINC2, SERPINE2, SERPINF1, SERTAD1, SETD9, SFXN3, SGK1, SGMS1, SGPL1, SH2B2, SH3BGRL3, SH3BP5, SH3TC1, SHANK3, SHFL, SHTN1, SIDT2, SIGLEC12, SIGLEC7, SIGLEC9, SIPA1L2, SIRPA, SIRPB1, SIRPB2, SKIL, SLAMF8, SLC11A1, SLC15A3, SLC15A4, SLC16A10, SLC22A5, SLC25A36, SLC26A11, SLC27A3, SLC29A2, SLC2A3, SLC2A6, SLC2A8, SLC31A2, SLC35D2, SLC37A1, SLC37A2, SLC38A1, SLC38A5, SLC43A2, SLC45A4, SLC7A7, SLC7A8, SLC8A1, SLCO2B1, SMAD7, SMCO4, SMIM14, SMIM24, SMOX, SMPD1, SMPDL3B, SNAI3, SNRNP48, SNX8, SOCS3, SOX4, SPATS2L, SPHK1, SPINK2, SPINT2, SPP1, SPRED1, SQOR, SQSTM1, SRA1, SRC, ST14, ST8SIA6, STAB1, STAC, STAC3, SUCNR1, SUCO, SULF2, SV2A, SYK, SYNGAP1, TAF1D, TAL1, TAP1, TAPBPL, TBC1D10A, TBC1D12, TBC1D2, TBX3, TBXAS1, TCF7, TERT, TEX101, TFE3, TFEB, TFPT, TGFBI, TGFBR2, THBD, THOC3, TIE1, TIGD1, TIMP2, TK2, TLDC2, TLR1, TLR2, TLR4, TLR8, TM6SF1, TMEM106A, TMEM127, TMEM150B, TMEM176A, TMEM176B, TMEM37, TMEM45B, TMEM51, TMEM65, TMEM98, TNF, TNFAIP8L2-SCNM1, TNFRSF1B, TNFRSF25, TNFRSF6B, TNFSF12, TNS3, TOM1, TOMM5, TP53INP2, TP53RK, TPCN1, TPK1, TPM2, TPSAB1, TPSB2, TREM2, TRIB1, TRNT1, TRPM2, TSPAN33, TSPOAP1, TSTD1, TTYH3, TUBA1A, TUSC1, TYMP, TYROBP, UCHL1, UCP2, UPK3BL1, USF1, VASH1, VCAN, VDR, VIM, VPS13A, VPS9D1, VSIG4, VSIR, WASF1, WBP1L, ZBTB16, ZBTB7B, ZC3HAV1L, ZFP36, ZFP36L1, ZNF121, ZNF366, ZNF641, ZNF710, ZNF711, ZSWIM6, ZYX

Column: NIHMS810460-supplement-Table_1.xlsx-GO_category-Defense_response
Caption: the downregulation of adhesion molecules ICAM1, ICAM3, ITGB2 and ITGB7 (Supplementary Fig. S3b and **Supplementary Table S1**)
Genes (141): A2M, ADORA3, AGT, ALOX5, ANXA1, AOAH, BCL2, BCL3, BMP2, C1QA, C1QB, C1QC, C2, C3, C3AR1, C5AR1, C5AR2, CARD9, CASP1, CCL13, CCL2, CCL24, CCL3, CCL3L1, CCL4, CCL5, CCR1, CCR2, CCR5, CCR6, CCRL2, CD14, CD163, CD1D, CD276, CD34, CD40, CD74, CD86, CLEC7A, CMKLR1, CMTM5, CNR2, COLEC12, CST3, CTSG, CXCL1, CXCL16, CXCL8, CYBB, DEFA4, ENG, ENPP2, ESAM, F2R, FCER1G, FCGR1A, FPR1, FPR2, FPR3, GAL, GIMAP1, GLMN, HCK, HLA-A, HLA-DMA, HLA-DMB, HLA-DPA1, HLA-DQB1, HLA-DRA, HLA-DRB1, HLA-DRB5, HLA-E, HLA-G, HMOX1, HP, ICAM1, ICAM2, ICAM3, ICOSLG, IL10RB, IL1B, IL1RN, ITGA6, ITGB2, ITGB7, JAM3, KYNU, LILRB2, LILRB3, LILRB5, LIPA, LSP1, LTA4H, LTB4R2, LY86, LY96, MEFV, MMP25, MYO1F, NCF1, NCF2, NFAM1, NLRC4, NLRP2, OLR1, ORM1, PECAM1, PLA2G7, PLAU, PLAUR, PPARG, PPBP, PRKCA, PRKCQ, PTAFR, PTPRC, RARA, RNASE6, RXRA, SAMHD1, SASH3, SDC2, SDC4, SELP, SGMS1, SLC11A1, SPP1, STAB1, SYK, TAP1, TLR1, TLR2, TLR4, TLR8, TNF, TNFRSF1B, TYMP, TYROBP, VCAN, VSIG4

Column: NIHMS810460-supplement-Table_1.xlsx-GO_category-Regulation_of_leukocyte_proliferation
Caption: the downregulation of adhesion molecules ICAM1, ICAM3, ITGB2 and ITGB7 (Supplementary Fig. S3b and **Supplementary Table S1**)
Genes (148): ABCA2, ACP5, ADAM9, AGT, AHRR, AKR1C1, ALOX12, ANXA1, ANXA4, ANXA5, APOC2, APOE, ASGR2, BCL2, BCL2A1, BCL3, BEX3, BMF, BTG2, C3AR1, C5AR1, CARD16, CARD9, CASP1, CASP4, CCL13, CCL2, CCL3, CCL5, CCR1, CCR2, CCR5, CCR6, CD14, CD1D, CD276, CD40, CD52, CD7, CD74, CD9, CDKN1A, CDKN2A, CDKN2C, CLEC7A, COL2A1, CTSB, DEDD2, DNASE2, EGR2, EPAS1, F2R, FABP4, FCER1G, FGD2, FTH1, FTL, FZD2, G6PD, GAA, GAL, GIMAP1, GLMN, GPR183, HCLS1, HEXB, HLA-DMA, HMOX1, HP, ICOSLG, ID3, IER3, IFI16, IGF2R, IL13RA1, IL1B, IL7R, JUN, KIT, LGALS1, LIPA, LRRK2, MAL, MMP9, MYO18A, NAB2, NAIP, NFAM1, NFKBIA, NLRC4, NLRP2, NME1-NME2, NOTCH1, NPC1, NPC2, NQO1, NRG1, P2RX4, PAWR, PHLDA1, PLEKHG5, PMP22, PPARD, PPARG, PREX1, PRKCA, PRKCQ, PTPRC, QSOX1, RARA, RELB, RHAG, RIPK3, RXRA, S1PR4, SASH3, SCO2, SGMS1, SH2B2, SH3BGRL3, SLC11A1, SLC22A5, SLC7A8, SLC8A1, SMAD7, SMPD1, SOCS3, SOX4, SPHK1, SQSTM1, SRC, SV2A, SYK, TAL1, TBX3, TERT, TGFBR2, TLR1, TLR2, TLR4, TNF, TNFRSF25, TNFRSF6B, TNFSF12, USF1, VDR, VSIG4, ZBTB16

Column: NIHMS810460-supplement-Table_1.xlsx-GO_category-Regulation_of_phosphorylation
Caption: the downregulation of adhesion molecules ICAM1, ICAM3, ITGB2 and ITGB7 (Supplementary Fig. S3b and **Supplementary Table S1**)
Genes (58): ABCD1, ACOX3, ACSL1, ADAM9, AGT, ALOX12, ALOX5, ALOX5AP, APOE, BCL2, BMP2, C5AR1, CD74, CDKN1A, CDKN2A, CDKN2C, CREM, CRYL1, ENG, F2R, FABP4, FADS3, FPR1, GLMN, HCLS1, HPGDS, IL1B, ITGB2, JUN, KIT, LIPA, LRP1, LTA4H, MAP3K6, MDFI, NRG1, PDGFC, PLA2G15, PPARD, PRKACB, PRKAR2B, PRKCA, PTPRC, SDC4, SERTAD1, SH3BP5, SLC11A1, SLC27A3, SMAD7, SOCS3, SPHK1, SPRED1, SYK, TBXAS1, TGFBR2, TLR4, TNF, TRIB1

Column: NIHMS810460-supplement-Table_2.xlsx-Sheet1-Gene_symbol
Caption: or not affected by imatinib in BM iCD34+ cells (Fig. 4b and c and **Supplementary Table S2**)
Genes (153): ABCG1, ACP5, ACTL8, ADAMDEC1, AHNAK, ALDH2, ALOX15, ALOX5, ALOX5AP, APOC1, APOE, ARHGAP22, ARHGEF10L, ASAH1, BCL2A1, BHLHE40, BMF, BMP2, BTG2, C1QA, C1QB, C3, C3AR1, CAPG, CCDC92, CCL13, CCL20, CD2, CD300LF, CD38, CD52, CD68, CEACAM1, CEACAM21, CEACAM4, CEACAM8, CHCHD2, CHI3L1, CLEC12A, CLEC4A, COL8A2, COLEC12, CPXM1, CST3, CTSH, CTSS, CXCL16, CYP27A1, DENND2D, DNASE2, DPYD, DUSP2, EGR1, FBP1, FCGR2B, FCGR2C, FILIP1L, FLVCR2, FOLR2, FPR3, FRRS1, GADD45G, GALNT14, GIMAP1-GIMAP5, GIMAP8, GJA1, GPNMB, GRN, HK3, HLA-B, HLA-DMA, HLA-DMB, HLA-DPA1, HLA-DRA, HLA-DRB5, IFI30, IL4I1, IL9R, INSIG1, ITGAX, KYNU, LAPTM5, LGALS1, LGALS3, LGMN, LILRB5, LRP1, LY86, MAL, MATN2, MCEMP1, MDFI, MDK, METRN, MILR1, MS4A7, MYO7B, NAPSA, NCF1, NCOA3, NDFIP2, NLRC4, NPC2, NPL, NYNRIN, OLFM4, OLR1, OSCAR, PACSIN3, PILRA, PLD2, PLEKHG5, PMP22, PODXL2, PPARG, PREX1, QPCT, RBP7, RENBP, RETN, RNF19B, RTN1, S100A10, S100A6, SAMHD1, SBF2, SEMA6B, SIGLEC6, SKIL, SLAMF8, SLC11A1, SLC15A3, SLC37A2, SLC7A7, SLC8A1, SLCO2B1, SMAD7, SMIM14, SORL1, STAC, SULF2, TBC1D2, TBX3, TCN1, TERT, TLR8, TM6SF1, TNFSF12, TP53INP1, TPSB2, TRIM22, TUBA1A, TYROBP
